Paper: PMC11602991
Source: Rummagene, which extracts columns of genes from supplementary tables. Genes are given as human symbols even where the study used another organism, and not in the table's order.

Column: mmc1.pdf-14-Unnamed_0
Genes (5): STK24 GOLGA2 GAPDH STK26 STK25

Column: mmc1.pdf-31-Unnamed_0
Genes (5): STK26 HSD17B11 STK24 STK25 VCL

Column: mmc1.pdf-34-Symbol
Genes (11): MAU2 C3 C1R GTF2B PRG4 PDGFA POLR2J2 NCAPD3 KDM4B CTDSP2 EPS8L2

Column: mmc1.pdf-35-Symbol
Genes (13): ACTR3 ASCC2 DBT DHX29 ALB CENPV CTSB AP3S2 DHX15 AKNA CDK12 DIAPH1 ARL6IP5

Column: mmc1.pdf-36-Symbol
Genes (9): ITIH4 GSK3B NKTR RNF19B IRF1 GBP1 HLA-E FCGRT EIF4G2

Column: mmc1.pdf-38-Symbol
Genes (6): ZDBF2 TRAPPC11 VIL1 SH3BP5L TTC23 VAMP8

Column: mmc1.pdf-39-GGH
Genes (6): ACSM2B TAOK3 NAGK METTL2A SLC39A9 PGM2

Column: mmc1.pdf-40-Symbol
Genes (5): CLU CYP2A6 EIF3F CENPX PSAP

Column: mmc1.pdf-41-Symbol
Genes (8): ZBTB16 PRKAB1 IL32 CTDP1 BCKDHA CTSD CUL7 TNIK

Column: mmc1.pdf-43-Symbol
Genes (9): ABCB1 DGKD GFPT2 ABCA1 EGFR GRK2 CREBBP GFPT1 ALOX5
